Paper: PMC6123669
Source: Rummagene, which extracts columns of genes from supplementary tables. Genes are given as human symbols even where the study used another organism, and not in the table's order.

Column: 42003_2018_52_MOESM3_ESM.xlsx-Sheet1-Gene_Symbol
Caption: We performed gene-based analysis using MAGMA v**1**  Supplementary Data 1
Genes (18): CEP250, CPNE1, EDEM2, EIF6, EPB41L1, ERGIC3, GDF5, GGT7, MAP1LC3A, MMP24, MMP24OS, MYH7B, PIGU, PROCR, RBM12, SACK1C, TRPC4AP, UQCC1
